Gene lists read by software from the paper's tables and supplementary files (Rummagene). Names were converted to human gene symbols, whatever the organism studied; row order is not kept.

Genes (8): TNNT2, PRDM16, MIB1, LDB3, DTNA, ACTC1, MYBPC3, TPM1
Column: jcdd-08-00109.nxml--MIM-Phenotype
Caption: a mutation of the genes encoding sarcomeric proteins, such as MYH7, MYBPC3, and TTN (**Table 1**)  LVNC genes according to current OMIM classification. Sarcomeric genes account for about 20–29% of LVNC, of which MYH7 and MYBPC3 represent the 12–13% and 2–8%, respectively [9,10]LVNC1LVNC2LVNC3LVNC4LVNC5LVNC6LVNC7LVNC8LVNC9LVNC10

Paper: PMC8468736
